Gene lists read by software from the paper's tables and supplementary files (Rummagene). Names were converted to human gene symbols, whatever the organism studied; row order is not kept.

Genes (8): MAPK8IP2 SULT4A1 PNPLA3 PIM3 ARHGAP8 RABL2B ALG12 SHANK3
Column: v319.xml-Table_4-Gene_Name

Paper: PMC10330540
